Paper: PMC6143528
Source: Rummagene, which extracts columns of genes from supplementary tables. Genes are given as human symbols even where the study used another organism, and not in the table's order.

Column: 41467_2018_5973_MOESM1_ESM.xlsx-Tabelle1-Gene_name
Caption: independently confirmed anti-apoptotic effects of Sandalore® (Fig. 6, Supplementary Fig. 5, and Supplementary Data **1**)  Supplementary Data 1
Genes (95): TNFRSF11B, SCG2, ZNF165, INHBA, CCL7, SLC26A9, DUSP1, ZFP36, HERPUD1, CLCF1, ICAM4, SOX11, IL24, PTGS2, NR4A1, CCL20, GDF15, TRIB3, CLEC1B, TNF, AREG, OASL, SLC35D3, FABP2, H1-6, ELF3, RRAD, EGR4, RGS16, EREG, TNFAIP2, HBEGF, NEURL3, BDKRB1, CD55, UPP1, IL36G, FOSB, TNFSF14, PLAUR, NPTX1, DNAJB4, RBM46, LRAT, TSPYL2, IL7R, RND1, IL20, ULBP1, NRG1, APOBEC3A, FOS, SOCS3, TEX14, GARIN1B, IL6, MMP27, PRSS22, HAS1, INSM1, DCD, TNFSF9, IL23A, CH25H, NIBAN3, GEM, HSPA1A, GRM2, ZFAND2A, KHDC3L, MMP10, CXCL1, CSF3, STC1, TAC1, DSPP, ICAM1, KCNH6, NR4A2, CXCL8, HSPH1, CXCL2, IGSF9B, PCSK1, MYBPH, DNAJB1, IL1RN, ARC, PDE6A, JUN, SMOX, DNAJA4, TNFAIP6, ADIG, CXCL3

Column: 41467_2018_5973_MOESM1_ESM.xlsx-Tabelle1-Gene_name_1
Caption: independently confirmed anti-apoptotic effects of Sandalore® (Fig. 6, Supplementary Fig. 5, and Supplementary Data **1**)  Supplementary Data 1
Genes (82): NRIP1, SAA1, DUSP6, ASNS, USP36, NAMPT, RELB, MXD1, PAPPA, DDX53, ASB15, IL11, EGR2, NFKB1, TRPV3, PTX3, SLCO4A1, ELOVL7, C11orf96, IRAK3, FBXW10B, FGF2, PALM2AKAP2, DHRS2, THBS1, LIF, NFKBIZ, AJAP1, SESN2, H2AC19, MRGPRX4, GADD45A, ISG20, PTPRH, CHGA, CREB3L3, TMPRSS4, KDM6B, DNAJB5, ZC3H12A, CREM, TMEM114, C9orf43, SIK1, TENT5C, C6orf141, G0S2, NOCT, RAB39B, HSP90AA1, DCAF8L1, TMEM88, CTH, PHLDA2, LBP, SLC20A1, BIRC3, OR4S1, PLA2G4E, TCIM, NPPC, DNAJB9, TNFAIP3, CTAGE1, GPRC5A, CLGN, DSCAML1, CUBN, OLR1, PTP4A1, FOSL1, MN1, OR2T12, CCDC178, C2CD4B, NFKBIA, ERRFI1, IRF1, DPPA3, CLIC6, CAMP, IRAK2

Column: 41467_2018_5973_MOESM1_ESM.xlsx-Tabelle1-Gene_name_2
Caption: independently confirmed anti-apoptotic effects of Sandalore® (Fig. 6, Supplementary Fig. 5, and Supplementary Data **1**)  Supplementary Data 1
Genes (71): KRTAP4-3, CNTLN, TP53AIP1, NRAP, KRT36, KRTAP19-7, KCNK2, KRTAP5-8, CPA6, BEST3, KRT33B, KPRP, PLB1, VAV3, TRPM6, VSIG8, HMMR, KRTAP10-7, KRTAP10-12, MUC5B, PXMP4, PCDH8, CALHM5, ASCL4, GABRA1, FRMPD1, KRTAP10-3, MMP20, KRTAP10-11, APCDD1, DLGAP5, KRTAP9-7, KRTAP10-2, FABP9, KRTAP5-7, NEU2, KRTAP5-5, CAPN12, KRTAP12-1, CYP2E1, CX3CR1, KRTAP16-1, KRT31, SMTNL2, BIN2, CDNF, CD5, KRT13, SALL2, ANGPTL7, OTOR, FBP1, TMT1A, KRTAP5-11, CALHM4, CBLN2, TRIL, PADI1, TCHH, SLC47A2, CHST2, AJUBA, RGS9BP, KRTAP10-4, TM4SF19, SMPD3, KRT28, DMRTC1, DLEC1, KRTAP5-3, KRT33A
